Paper: PMC9318468
Source: Rummagene, which extracts columns of genes from supplementary tables. Genes are given as human symbols even where the study used another organism, and not in the table's order.

Column: cells-11-02231.nxml--Gene
Genes (13): CARD14, IL1RN, IL36RN, LPIN2, MEFV, MVK, NLRP12, NLRP3, OTULIN, PSTPIP1, STING1, TNFAIP3, TNFRSF1A
